Gene lists read by software from the paper's tables and supplementary files (Rummagene). Names were converted to human gene symbols, whatever the organism studied; row order is not kept.

Genes (5): DUSP4 DUSP6 EGFR ERBB2 ERBB3
Column: 41467_2024_46811_MOESM1_ESM.docx-1-Gene

Genes (849): AARS1 AATF ABCF1 ABCF2 ACLY ACTA2 ACTB ACTBL2 ACTN4 AFG2A AHCY AHSA1 AIFM1 AIMP1 AIMP2 AK2 AKAP17A ALDOA ALYREF AMOT ANKRD17 AP3D1 API5 ASNS ATAD3A ATAD3B ATAD3C ATIC ATP1A1 ATP2A2 ATP5F1A ATP5F1B ATP5F1C ATP5ME ATP5MG ATP5PD ATP5PO ATXN2 ATXN2L AURKAIP1 BAG2 BAX BAZ1B BCAP31 BCAR1 BCAS2 BOP1 BRIX1 BSG BUD23 BYSL C1QBP C1orf35 C8orf33 CA2 CACYBP CAD CAND1 CANX CAPRIN1 CAPZA1 CASC3 CBLN1 CBS CBX3 CCAR2 CCDC124 CCDC137 CCDC59 CCDC86 CCT2 CCT3 CCT4 CCT5 CCT6A CCT7 CCT8 CD2BP2 CDC5L CDK1 CDK12 CDK9 CEBPZ CENPU CEP170 CFL1 CHCHD3 CHERP CHLSN CIAO2B CIRBP CKAP4 CKAP5 CKB CLIC1 CLINT1 CLTC CMAS CMSS1 CNKSR1 COIL COPA COPB1 COPG1 COPS8 COPZ1 COX4I1 COX6C CPSF1 CPSF2 CPSF3 CSDE1 CSE1L CSK CSN1S1 CTNNA1 CTNNB1 CYB5R3 CYC1 CYFIP1 DARS1 DCTN1 DDB1 DDOST DDRGK1 DDX1 DDX10 DDX17 DDX18 DDX20 DDX21 DDX23 DDX24 DDX27 DDX28 DDX31 DDX39A DDX3X DDX47 DDX5 DDX50 DDX51 DDX52 DDX54 DDX55 DDX56 DDX6 DEK DHX15 DHX29 DHX30 DHX33 DHX36 DHX37 DHX57 DHX9 DIMT1 DIS3 DKC1 DLGAP5 DNAJA1 DNAJA2 DNAJA3 DNAJB11 DNAJB6 DNAJC9 DPY30 DRG1 DSP DTYMK DYNC1H1 DYNLRB1 EBNA1BP2 ECI1 EEF1A1 EEF1A2 EEF1B2 EEF1D EEF1G EEF2 EFTUD2 EIF1AY EIF2AK2 EIF2S1 EIF2S3 EIF3A EIF3B EIF3C EIF3CL EIF3D EIF3E EIF3F EIF3I EIF3L EIF4A1 EIF4A2 EIF4A3 EIF4B EIF4G1 EIF5B EIF6 ELAVL1 ELOA EMC8 EMD ENO1 EPB41 EPB41L2 EPB41L3 EPB41L4B EPB41L5 EPRS1 ERLIN2 EWSR1 EXOC2 EXOSC10 EXOSC6 EXOSC9 EZR FAM120A FARSA FARSB FASN FAU FBL FCF1 FIP1L1 FLNA FLNB FMR1 FTSJ3 FUBP3 FUS FXR1 FXR2 G3BP1 G3BP2 GANAB GAPDH GAR1 GART GATAD2A GCN1 GDI1 GEMIN4 GLYR1 GNAL GNL2 GNL3 GNL3L GOT2 GPATCH4 GPI GRN GRSF1 GRWD1 GSTP1 GTPBP1 GTPBP4 H2AC20 H2AC21 H2AC4 H2AX H2AZ1 H2BC10 H2BC11 H2BC15 H2BC17 H3C13 HADHA HADHB HAX1 HDLBP HMGA1 HMGN2 HNRNPA0 HNRNPA1 HNRNPA2B1 HNRNPA3 HNRNPAB HNRNPC HNRNPD HNRNPDL HNRNPF HNRNPH1 HNRNPK HNRNPL HNRNPM HNRNPR HNRNPU HNRNPUL1 HOXA5 HP1BP3 HSD17B10 HSD17B4 HSP90AA1 HSP90AB1 HSP90B1 HSPA1A HSPA4 HSPA4L HSPA5 HSPA8 HSPA9 HSPB1 HSPD1 HSPE1 HSPH1 HUWE1 IARS1 IGF2BP1 IGF2BP2 IGF2BP3 IK ILF2 ILF3 IMMT IMP3 IMPDH2 IPO4 IPO5 IPO7 IQGAP1 IRS4 ISG20L2 KARS1 KHDRBS1 KHSRP KIF2A KNOP1 KPNA2 KPNB1 KRAS KRR1 KRT1 KRT10 KRT14 KRT16 KRT17 KRT18 KRT2 KRT5 KRT6A KRT6C KRT8 KRT9 LARP1 LARP4 LARP4B LARP7 LBR LDHA LDHB LLPH LMNA LMNB1 LONP1 LRPPRC LRRC47 LRRC59 LSM14B LTV1 LYAR MACROH2A1 MAGED2 MAP4 MAP7 MAP7D1 MAP7D3 MAPRE1 MARCKSL1 MARS1 MATR3 MCM2 MCM3 MCM4 MCM6 MCM7 MDH1 MDK MEPCE MIF MKI67 MMGT1 MOGS MORF4L2 MOV10 MPG MPHOSPH6 MRM3 MRPL15 MRPL22 MRPL23 MRPL4 MRPL40 MRPL43 MRPL46 MRPL47 MRPL48 MRPL50 MRPL55 MRPS14 MRPS23 MRPS25 MRPS26 MRPS28 MRPS34 MRTO4 MSH6 MTDH MTHFD1 MTREX MYBBP1A MYH10 MYH9 MYL12A MYL6 NACA NAP1L1 NAT10 NCAPG NCAPH NDUFA2 NDUFS1 NDUFS2 NDUFS3 NEMF NFX1 NHP2 NIFK NKRF NOB1 NOC4L NOL12 NOL6 NOL7 NOLC1 NOMO3 NONO NOP14 NOP16 NOP2 NOP53 NOP56 NOP58 NPEPPS NPM1 NSUN2 NSUN5 NTPCR NUCLEOLIN NUFIP2 NUMA1 NUP107 NUP155 NUP205 NUP93 NUSAP1 NVL NXF1 PA2G4 PABPC1 PABPC3 PABPC4 PAICS PAM16 PARP1 PCBP1 PCBP2 PCNA PDCD11 PDCD4 PDIA3 PDIA6 PDS5B PELP1 PES1 PFN1 PGAM1 PGAM5 PGD PGRMC1 PHB1 PHB2 PHF6 PHGDH PINX1 PKM PNO1 POLDIP3 POLR1A POLR1C POLR1G POP1 POP7 PPAN PPIA PPP1CC PRDX1 PRDX2 PRDX4 PRKAR2A PRKDC PRKRA PRMT5 PRPF19 PRPF3 PRPF31 PRPF4 PRPF6 PRPF8 PRRC2A PRRC2C PSMA5 PSMC1 PSMC2 PSMC3 PSMC4 PSMC5 PSMC6 PSMD11 PSMD12 PSMD2 PSMD3 PSMD7 PSPC1 PTBP1 PUF60 PUM3 PURA PWP1 PYCR2 PYGL PYM1 QARS1 RAB11FIP5 RAB1A RAB1B RAB5C RAB7A RACGAP1 RAF1 RALA RAN RANBP2 RANGAP1 RARS1 RBBP4 RBM10 RBM14 RBM15 RBM28 RBM3 RBM34 RBM39 RBM4 RBM42 RBMX RFC1 RFC2 RFC3 RFC4 RNF2 RNPEP RPF2 RPL10 RPL10A RPL11 RPL12 RPL13 RPL13A RPL14 RPL15 RPL17 RPL18 RPL18A RPL19 RPL21 RPL22 RPL22L1 RPL23 RPL23A RPL24 RPL26 RPL27 RPL27A RPL28 RPL29 RPL3 RPL30 RPL31 RPL32 RPL34 RPL35 RPL35A RPL36 RPL36A RPL37A RPL38 RPL39 RPL4 RPL5 RPL6 RPL7 RPL7A RPL7L1 RPL8 RPL9 RPLP0 RPLP1 RPLP2 RPN1 RPN2 RPS10 RPS11 RPS12 RPS13 RPS14 RPS15 RPS15A RPS16 RPS17 RPS18 RPS19 RPS19BP1 RPS2 RPS20 RPS23 RPS24 RPS25 RPS26 RPS27 RPS27A RPS27L RPS28 RPS29 RPS3 RPS3A RPS4X RPS5 RPS6 RPS7 RPS8 RPS9 RPSA RPUSD3 RRBP1 RRP1 RRP12 RRP15 RRP1B RRP7A RRP8 RRS1 RSBN1 RSBN1L RSL1D1 RTCB RTRAF RUVBL1 RUVBL2 SAFB SART1 SART3 SCAMP3 SDAD1 SDF2L1 SEC22B SERBP1 SERPINH1 SF1 SF3A1 SF3B1 SF3B2 SF3B3 SFPQ SFXN1 SH3GLB1 SHMT2 SIRT7 SLC16A1 SLC1A5 SLC25A13 SLC25A3 SLC25A5 SLC25A6 SLC3A2 SLIRP SLIT2 SLX9 SMARCA5 SMC2 SMC4 SND1 SNRNP200 SNRNP70 SNRPA SNRPA1 SNRPB2 SNRPD1 SNRPD2 SNRPD3 SNRPE SNRPG SNW1 SON SPOUT1 SPTAN1 SPTBN1 SPTLC1 SPTY2D1 SRBD1 SRM SRP14 SRP68 SRP72 SRP9 SRPK1 SRPK2 SRPRB SRSF1 SRSF10 SRSF3 SRSF5 SRSF6 SRSF7 SSB SSBP1 SSR4 SSRP1 ST13 STAU1 STAU2 STOML2 STON2 SUB1 SUGP2 SUPT16H SURF6 SYNCRIP TAF15 TAF2 TARDBP TBC1D10B TBL2 TCERG1 TCOF1 TCP1 TENT4B TEX10 TFB1M TFRC TIMM13 TM9SF3 TMA16 TMCC3 TMPO TMX1 TNPO1 TOE1 TOP1 TOP2A TOP3B TOR1AIP1 TPI1 TPM3 TPR TRAP1 TRIM21 TRIM28 TRIP12 TRMT10C TRMT112 TRMT1L TSLIG3A TSPYL1 TSR1 TSR3 TTLL12 TUBA1A TUBA1B TUBA1C TUBB TUBB2A TUBB2B TUBB3 TUBB4A TUBB4B TUBB6 TUBG2 TUFM TXN U2SURP UBA1 UBAP2L UBE2M UBE2NL UBE2O UBR5 UBTF UNC45A UPF1 UPF3B UQCRC1 UQCRC2 USO1 USP10 USP39 UTP14A UTP20 UTP3 VAPB VARS1 VCL VDAC1 VDAC2 VIM WDR18 WDR33 WDR36 WDR46 XPC XPO1 XRCC5 XRCC6 XRN2 YARS1 YBX1 YBX3 YME1L1 YTHDC2 YTHDF2 YWHAE YWHAG YWHAQ YWHAZ ZC3H11A ZC3H15 ZC3HAV1 ZCCHC3 ZFP91 ZFR ZNF24 ZNF326 ZNF346 ZNF512 ZNF593 ZNF768 ZNF787
Column: 41467_2024_46811_MOESM4_ESM.xlsx-Fig_5a-Gene_Name

Paper: PMC10954758
